Paper: PMC13637046
Source: Rummagene, which extracts columns of genes from supplementary tables. Genes are given as human symbols even where the study used another organism, and not in the table's order.

Column: msag241_supplementary_data.docx-0-Gene
Genes (13): MT-ND4L, MT-CO3, MT-ND4, MT-CO2, MT-ND5, MT-CO1, MT-ND2, MT-ND1, MT-ATP6, MT-ND6, MT-ATP8, MT-CYB, MT-ND3
